Paper: PMC12460263
Source: Rummagene, which extracts columns of genes from supplementary tables. Genes are given as human symbols even where the study used another organism, and not in the table's order.

Column: Table1.docx-0-Ensemeble_ID
Genes (15): ERLEC1 FAM53A FGFR3 GLS GPR75 LTBP1 NEK1 NKX3-2 NLRC4 NRXN1 PAIP2B PCBP1 TACC3 TGFA TXNRD2

Column: Table1.docx-0-Gene_symbole
Genes (16): ASB3 ERLEC1 FAM53A FGFR3 GLS GPR75 LTBP1 NEK1 NKX3-2 NLRC4 NRXN1 PAIP2B PCBP1 TACC3 TGFA TXNRD2

Column: Table2.docx-0-Gene_symbole
Genes (19): ACYP2 CARF CGREF1 CLCN3 CYRIA EIF5B FAM53A FGFR3 HDLBP KHK LTBP1 LYG1 MGAT5 PRDM5 PUS10 REV1 SLBP VIT ZDHHC8

Column: Table3.xlsx-Sheet1-Table_S3_MAGMA_gene-based_test_identified_361_significant_genes_associated_with_osteoarthritis
Genes (341): ABCA10 ABCA6 ABHD15 ADAMTS5 ADCY6 ADD2 AFF3 AHCY AKAP19 AKTIP AMIGO2 AMPD3 AMY1C ANKRD13B ANKS1A AP3M2 APH1A ARID3B ARL13B ARSK ASB16 ASIP ATP6V0A2 ATP8B1 ATXN10 ATXN7L3 BAG6 BAP1 BEST3 BLK BLMH BMAL1 BPIFB6 BRWD3 BTN2A1 C10orf90 C1orf54 C2CD4A C8orf74 CACNB3 CAMKV CATSPERH CCDC62 CCDC92 CCER1 CCL26 CCPG1 CD86 CDC42EP2 CDH11 CDHR4 CDK10 CDT1 CENPE CEP57 CERS1 CHMP1A CHRNB1 CHST15 CIART CLDN23 CLEC18A CLEC18C CLIC1 CLK3 CNOT2 COL11A1 COL4A3 COLGALT2 COMMD4 CORO6 CORO7 CORO7-PAM16 CPNE4 CRYBA1 CSPG4 CTLA4 CTSB CTXN3 CXCR2 DAO DCAF12 DDX55 DGCR8 DHFR2 DHRS13 DHX8 DNAH1 DNAH10 DNAJC1 DNM2 DNMT3B DPF2 DPH1 DSCAM DTWD2 DYNC1I1 DYNLRB1 E2F1 ECEL1 ECM1 EDC3 EDEM2 EFCAB8 EIF2B1 EIF2S2 EMSY ERI1 ETV4 FAM167A FANCA FANCC FDFT1 FGF11 FOXRED1 FSCN3 FTO FYN G6PC3 GABRB1 GALNS GATA4 GDAP2 GDF1 GGACT GIT1 GLIS3 GLT8D1 GLYCTK GMPS GNL3 GOLGA6C GPR150 GPR25 GPR52 GRAMD1C GRID2IP GRN GTF2H3 GTF3C2 H2BC5 H4C8 HDAC5 HDAC9 HIBCH HIC1 HIP1 HLA-DPA1 HLA-DPB1 HLA-F HMOX2 HROB ILDR1 ILRUN IP6K1 IQCH ITCH ITIH1 ITIH3 ITIH4 JPT1 KANSL2 KCNA2 KLF8 KNTC1 KRT19 KRTAP19-3 KTN1 LAMA4 LAMA5 LEUTX LMF1 LRRC20 LRRC43 LSM12 LTBP1 LTBP3 LYLDT1 MAP1LC3A MAP3K11 MAPRE1 MDGA2 MED24 MFHAS1 MFN2 MMP24 MOG MON1A MPIG6B MPP2 MRPL3 MSRA MST1R MTMR9 MUSTN1 MYCT1 MYO18A MYRFL NCR3 NDRG2 NECAB3 NEK4 NFAT5 NISCH NLRP11 NMRAL1 OVCA2 PAGE3 PATE3 PBRM1 PCDH8 PHF7 PID1 PIGU PINX1 PLCH1 PLXNC1 PODNL1 POLA2 POLR2A POMGNT1 PPARD PPCDC PPM1L PPP1R3B PRMT2IP PRPF3 PRRC1 PRRC2A PSMB4 PSMC3 PSME4 RABGAP1L RALY RAPSN RASGRP3 RAVER2 RBM5 RBM6 RGL1 RHOBTB3 RNF180 RNF19A RP1L1 RPRD2 RSRC2 RTN4RL1 RUNDC3A RUNX1 RUNX2 RXRB SCARB1 SCUBE3 SCYL1 SDF2 SEMA3F SEMA3G SFMBT1 SFTA2 SIN3A SLBP SLC17A1 SLC17A2 SLC17A3 SLC22A15 SLC25A29 SLC26A2 SLC30A10 SLC35G5 SLC39A13 SLC6A4 SLC9A1 SLCO4C1 SLCO6A1 SMG6 SNRPC SNUPN SORL1 SOST SOX5 SOX7 SPATA9 SPCS1 SPDEF SPI1 SPPL2A SSH2 ST3GAL2 STAT5A STIMATE STIMATE-MUSTN1 STX19 SUPT3H SVEP1 TACC3 TAOK1 TARS2 TBC1D22A TCP11 TCTN2 TMEM129 TMEM163 TMEM219 TMEM82 TMIGD1 TMOD3 TMUB2 TNFSF13 TNKS TNNC1 TP53I13 TP63 TRAF3IP2 TRAIP TRIM38 TSTD1 TTC23 TTC28 TYK2 UBA7 UBE2Q2 UBE2R2 UBTF UQCC1 UQCC5 VIT WDR27 WDR82 WWP2 XKR6 ZBTB4 ZCCHC7 ZDHHC8 ZFAND3 ZFP64 ZFP90 ZFPL1 ZNF322 ZNF641 ZNF76 ZNF84

Column: Table3.xlsx-Sheet1-Unnamed_1
Genes (346): ABCA10 ABCA6 ABHD15 ACTL10 ADAMTS5 ADCY6 ADD2 AFF3 AHCY AKAP19 AKTIP AMIGO2 AMPD3 AMY1C ANKRD13B ANKS1A AP3M2 APH1A ARID3B ARL13B ARSK ASB16 ASIP ATP6V0A2 ATP8B1 ATXN10 ATXN7L3 BAG6 BAP1 BEST3 BLK BLMH BMAL1 BPIFB6 BRWD3 BTN2A1 C10orf90 C1orf54 C2CD4A C8orf74 CACNB3 CAMKV CATSPERH CCDC62 CCDC92 CCER1 CCL26 CCPG1 CD86 CDC42EP2 CDH11 CDHR4 CDK10 CDT1 CENPE CEP57 CERS1 CHMP1A CHRNB1 CHST15 CIART CLDN23 CLEC18A CLEC18C CLIC1 CLK3 CNOT2 COL11A1 COL4A3 COLGALT2 COMMD4 CORO6 CORO7 CORO7-PAM16 CPNE4 CRYBA1 CSPG4 CTLA4 CTSB CTXN3 CXCR2 DAO DCAF12 DDX55 DGCR8 DHFR2 DHRS13 DHX8 DNAH1 DNAH10 DNAJC1 DNM2 DNMT3B DPF2 DPH1 DSCAM DTWD2 DYNC1I1 DYNLRB1 E2F1 ECEL1 ECM1 EDC3 EDEM2 EFCAB8 EIF2B1 EIF2S2 EMSY ERI1 ETV4 FAM167A FANCA FANCC FDFT1 FGF11 FOXRED1 FSCN3 FTO FYN G6PC3 GABRB1 GALNS GATA4 GDAP2 GDF1 GGACT GIT1 GLIS3 GLT8D1 GLYCTK GMPS GNL3 GOLGA6C GPR150 GPR25 GPR52 GRAMD1C GRID2IP GRN GTF2H3 GTF3C2 H2BC5 H3C2 H4C8 HDAC5 HDAC9 HIBCH HIC1 HIP1 HLA-DPA1 HLA-DPB1 HLA-F HMOX2 HROB ILDR1 ILRUN IP6K1 IQCH ITCH ITIH1 ITIH3 ITIH4 JPT1 KANSL2 KCNA2 KLF8 KNTC1 KRT19 KRTAP19-3 KTN1 LAMA4 LAMA5 LEUTX LMF1 LRRC20 LRRC43 LSM12 LTBP1 LTBP3 LYLDT1 MAP1LC3A MAP3K11 MAPRE1 MDGA2 MED24 MFHAS1 MFN2 MMP24 MOG MON1A MPIG6B MPP2 MRPL3 MRPS21 MSRA MST1R MTMR9 MUSTN1 MYCT1 MYO18A MYRFL NCR3 NDRG2 NECAB3 NEK4 NFAT5 NISCH NLRP11 NMRAL1 OTUD7B OVCA2 PAGE3 PATE3 PBRM1 PCDH8 PHF7 PID1 PIGU PINX1 PLCH1 PLXNC1 PODNL1 POLA2 POLR2A POMGNT1 PPARD PPCDC PPM1L PPP1R3B PRAG1 PRMT2IP PRPF3 PRRC1 PRRC2A PSMB4 PSMC3 PSME4 RABGAP1L RALY RAPSN RASGRP3 RAVER2 RBM5 RBM6 RGL1 RHOBTB3 RNF180 RNF19A RP1L1 RPRD2 RSRC2 RTN4RL1 RUNDC3A RUNX1 RUNX2 RXRB SCARB1 SCUBE3 SCYL1 SDF2 SEMA3F SEMA3G SFMBT1 SFTA2 SIN3A SLBP SLC17A1 SLC17A2 SLC17A3 SLC22A15 SLC25A29 SLC26A2 SLC30A10 SLC35G5 SLC39A13 SLC6A4 SLC9A1 SLCO4C1 SLCO6A1 SMG6 SNRPC SNUPN SORL1 SOST SOX5 SOX7 SPATA9 SPCS1 SPDEF SPI1 SPPL2A SSH2 ST3GAL2 STAT5A STIMATE STIMATE-MUSTN1 STX19 SUPT3H SVEP1 TACC3 TAOK1 TARS2 TBC1D22A TCP11 TCTN2 TMEM129 TMEM163 TMEM219 TMEM82 TMIGD1 TMOD3 TMUB2 TNFSF13 TNKS TNNC1 TP53I13 TP63 TRAF3IP2 TRAIP TRIM38 TSTD1 TTC23 TTC28 TYK2 UBA7 UBE2Q2 UBE2R2 UBTF UQCC1 UQCC5 VIT WDR27 WDR82 WWP2 XKR6 ZBTB4 ZCCHC7 ZDHHC8 ZFAND3 ZFP64 ZFP90 ZFPL1 ZNF322 ZNF641 ZNF76 ZNF84
